Paper: PMC3668687
Source: Rummagene, which extracts columns of genes from supplementary tables. Genes are given as human symbols even where the study used another organism, and not in the table's order.

Column: v1.xml-Table_3-Gene
Genes (26): APC, CACNA1G, CASP8, CDH1, DCC, DLC1, GSTP1, HIC1, IGFBP3, MAPK8, MGMT, MYC, PGR, PRDM2, PTGS2, PYCARD, RASSF1, RASSF2, RPRM, RUNX3, SFRP1, SFRP2, SFRP5, SOCS1, SOCS3, TP53
